Gene lists read by software from the paper's tables and supplementary files (Rummagene). Names were converted to human gene symbols, whatever the organism studied; row order is not kept.

Genes (104): ABHD4, AEBP1, ANXA2, APBB1IP, ATOH8, ATP6V0E1, AXL, BST2, C1QA, C1RL, CD276, CD4, CD44, CD68, CFH, CMTM3, CMTM6, CNN3, CSRP2, CTSC, CXCL16, CYBA, EMP3, FBLN1, FCGR1A, FERMT3, FGD2, FGR, FOLR2, FTL, FXYD1, GALM, GBP2, GJA1, HAVCR2, HCK, HCLS1, HMOX1, HSPB1, ID3, IFITM1, IFITM2, IFITM3, IL17RB, IL18BP, IRF7, IRF8, ITPKB, LAPTM5, LCP1, LGI4, LHFPL2, LRP10, LTBR, MAPKAPK2, MGST1, MLC1, MT1A, MT2A, NCF4, NPC2, OAF, PARP14, PARVG, PDLIM3, PLCD1, PLEK, PLOD1, PLPP3, PPP1R14B, PTTG1IP, RAC2, RCN1, RIPK1, RNASET2, SEC61A1, SERPING1, SIGLEC10, SIPA1, SLC11A1, SLC14A1, SLC15A3, SLC1A3, SLC22A5, SLC27A3, SLC44A3, SOX2, SQOR, STOM, TAGLN2, TCIRG1, TGFB1, TIMP3, TMBIM1, TMEM119, TMEM140, TMEM176A, TNFRSF1A, TPP1, TREM2, TSPO, TXNIP, UNC93B1, VIM
Column: srep12615-s7.xls-Sheet1-Unnamed_4
Caption: Supplementary Table 7

Paper: PMC4519770
